Source: Rummagene, which extracts columns of genes from supplementary tables. Genes are given as human symbols even where the study used another organism, and not in the table's order.

Genes (8): HSPD1 LRPPRC MRPL11 MRPL15 MRPS22 MRPS35 MRPS9 TOMM20
Column: mmc1.pdf-15-Unnamed_0

Genes (13): ACAT1 ATP5F1A DAP3 DHX30 HADHB IMMT MRPS25 MRPS26 MRPS27 MRPS34 MRPS5 MRPS7 PGAM5
Column: mmc1.pdf-15-METTL17_9

Paper: PMC10884776
